Paper: PMC2585855
Source: Rummagene, which extracts columns of genes from supplementary tables. Genes are given as human symbols even where the study used another organism, and not in the table's order.

Column: jem2052863.nxml--mHag
Caption: the other five mHags could be identified after analysis of, at most, 14 trios (**Table I**)  Retrospective genome-wide mapping of known mHag loci by zygosity-genotype correlation analysisHMSDACC-1YACC-2ADIRHA-8HB-1Y
Genes (4): BCL2A1, HMSD, PUM3, TOR3A
